Paper: PMC8832970
Source: Rummagene, which extracts columns of genes from supplementary tables. Genes are given as human symbols even where the study used another organism, and not in the table's order.

Column: pnas.2108173119.sd04.xlsx-Dataset_S4-Gene_Symbol
Genes (711): SSR3, PSMB5, HNRNPL, PSMB4, G3BP2, EPS15L1, LIMA1, SNRPD1, FKBP10, SFPQ, MSN, BRD8, ACLY, ATP5PF, PGAM1, YBX1, TAF15, EWSR1, FBL, FAU, TIAL1, NUMB, PRDX4, TPM3, RPS20, HLA-C, CD2BP2, ATXN2L, EEF2, TNRC6C, CHERP, BCLAF1, TNRC6A, SF3B5, FNBP4, HBG1, SEC13, RBM17, GALC, AIMP1, HSPE1, MVP, DNTTIP1, PSMC3, HSP90AB1, PPIL3, RCN1, HNRNPH2, XRCC5, RPL23A, U2SURP, RANBP1, RPL4, ARF4, CTTN, PCMT1, GREM1, MORF4L2, MAGED1, SLC1A5, ARPC1B, CUL4A, SF3B3, RPL28, AZGP1, IQGAP1, BAG2, NUP155, RPS4X, RFX7, RPL13, RPS15A, BAG3, EMD, ATP5F1B, ATXN2, PSMD3, TXN, EPS8, CAP1, PJA2, YWHAE, C1orf35, HNRNPD, ALDOC, RPL10A, SSBP4, CTNNA2, HNRNPA1, MYOF, RRP9, DCTN2, RBM8A, PFDN4, HSPA1B, RBMS2, CHCHD3, YWHAZ, PSMD1, CLIP2, TBC1D10B, PRPF19, COL12A1, COPB2, YBX3, AMOTL2, WDR26, RPL37A, PCBD1, RPLP1, PPP1R12A, ITGA5, PSMC6, RPS21, RAD23B, EIF4A2, GPNMB, RPS28, LMNB2, ZC3H18, TUBB3, PRCC, SART1, SERPINE2, SUPT16H, DPYSL3, SEC23B, SF3A3, DHX9, SEC23A, CBX3, USP15, SLC4A1AP, THRAP3, SF3B1, YWHAH, RNMT, DDX41, MRGBP, PRP4K, CAV1, PSMA1, ZFR, EZR, RPS19, DARS1, CCT5, AKAP8, ITIH2, HSPD1, PIP5K1A, CDKN2AIP, ENO1, PHB1, XPNPEP3, EHMT1, SKP1, OGFR, EEF1A2, ANXA7, XRN2, LASP1, ATP5F1A, MEMO1, TF, DMBT1, SNRNP200, POLR2A, GAPDH, KHDRBS1, MARK3, SAE1, NOTCH1, CCT4, TRA2A, UBTF, PABPC4, SMARCC2, PDIA6, ZNF653, HNRNPU, RBBP7, SRPRB, LDB1, RPL6, RPL3, ERH, MAP4, KNOP1, TUBA1B, FASN, FKBP9, THBS1, TSLIG3A, DYNC1I2, CCT3, SDHA, IFI16, CALML3, FN1, VIM, RERE, LRRFIP2, MPDZ, RUVBL1, CALU, ANXA2, COPB1, SNRPA1, DNAH11, COL1A2, MOV10, CASK, PSME1, SETSIP, SBSN, HNRNPK, PSMA4, MDC1, ITIH3, EEF1D, RBM39, SQSTM1, PARD3B, RPL27A, SAFB2, CDSN, TSR1, NFIC, WARS1, COL6A2, RNPS1, CTNNB1, YPEL5, RFXAP, SMARCB1, RPS3A, NCBP2, ERP29, RPL22, CSPG4, ACTL6A, SF3B6, SMARCA4, ACTB, CAMK2B, ERLIN1, SSB, COL6A1, NSFL1C, POP1, ZC3HAV1, UBC, KCMF1, BAG6, ZNF503, EEF1G, PGD, PUF60, BCL9L, EIF3I, PSMA7, DDX5, RARS1, GYG1, CDC37, ACTN1, RPS13, HDGFL2, RPS11, PABPC1, DYNC1H1, COX4I1, PALS1, MRPL4, RPL24, RBM14, C1QBP, PDIA3, LGALS1, ITGB1, LMNA, TSLIG3B, SF3A1, SEC24B, SNRPB, P3H1, SNRPD3, GGCT, RPS15, ZFP91, HNRNPA0, PSMD2, EIF3G, PPP2R2A, CNN3, RBM10, SRSF9, SRPK1, MAGED2, PSMA5, RPL10, TAGLN2, KPNA2, RPN1, CALD1, PLXNA3, FLNC, H1-10, HDAC4, TFG, CAPZB, SDHB, HNRNPR, PSMB1, TRMT6, RPL5, CAPRIN1, RPS18, VCL, RPLP2, TPI1, LDHA, TCP1, UTRN, CANX, IGLL5, SS18, TRIM21, SPAG5, RBBP6, DPF2, SPTAN1, BAG4, CRIM1, GSN, E4F1, PAWR, RPL39, ATOSB, CIRBP, SMARCC1, BASP1, CRTAP, PRDX1, PSMA6, SRRM2, LOX, DDB1, RAD52, ZYX, HNRNPDL, IMPDH2, RPLP0, SSBP2, PSMB6, ZC3H8, MAP7D1, PALLD, MRPS18B, MYH14, VPS35, CALR, SMARCE1, LPP, MRPS22, TPM4, AP1S1, RSL24D1, EIF3A, DCTPP1, CFL2, MED11, PRMT1, TUBB, DDOST, SAFB, MATR3, ZC3H12C, LMNB1, RTCB, VAT1, YY1, CAPZA1, AHNAK, HNRNPH3, CBFB, LAMB1, DDX3Y, EIF3B, DDX21, KTN1, NUCLEOLIN, RPL7A, H1-5, MIDEAS, WTAP, RPL36, RBMS3, FUS, ESYT1, CDC5L, GNAS, SND1, RPL12, MTHFD2, SRP14, PCNP, H2BC18, SART3, YWHAQ, P4HB, TRIOBP, HNRNPUL2, DAZAP1, TUBB4B, RPL14, PFDN2, NACA, HNRNPF, HSPA9, ELOB, SEC16A, B2M, MTDH, YLPM1, PFN1, SF3B2, UPF1, SPTBN1, ACTR1A, EIF2S3, P4HA2, HNRNPH1, RPL19, H1-3, POF1B, CD44, SSBP3, G3BP1, CLTC, PRRC2A, TXLNA, GANAB, PRRC2C, FTSJ3, UGGT1, CCT2, RPL17, AGO3, ELAVL1, RPSA, TTC33, SNRPD2, FUBP1, SF3B4, PPP1CC, UBE4B, SRRM1, DMAP1, RPL15, BSG, MSRB3, SERPINA3, LSM12, LDHB, EIF2S1, PRR4, PSMB3, PDLIM1, RPL29, SERPINH1, NPM1, HP1BP3, NONO, DENND1A, PSMC2, HSPA8, EIF3D, HSP90AA1, CLTA, MLF2, RPL27, DLST, MYLK, TP53BP1, DYNLRB2, ALYREF, LUC7L2, DYNC1LI2, MARCKS, ADD1, CCT7, MYL6, PRDX6, LARP4, RBM15, ACBD3, TCOF1, HNRNPC, HMGA2, SSBP1, DCTN1, AHCY, LYZ, FAP, RPS9, ANXA1, HDAC1, RBMX, TRIM28, HSPA6, CLTB, CEP170, DNAJC10, KPLCE, CAVIN1, RPS25, TKT, PLOD2, PPP2CB, PSMD12, UACA, RPL9, RPS3, MTMR3, TNC, HDAC2, YTHDF3, ANXA5, RPL31, EIF2S2, SNX9, EIF3K, FH, HDLBP, PSMB2, SMNDC1, LRP1, SYNCRIP, LMO7, FLNB, DDX1, YWHAB, MORF4L1, CNOT12, LUZP1, RPS12, MAT2A, WDR5, HNRNPA3, EIF3L, DLG1, RPS8, IRX2, HSPB1, COL6A3, HP, IGF2BP1, LARP4B, RPL13A, RPL8, DYNC1LI1, DYNLT1, TPM1, ACTN4, STMN1, EIF5B, PDIA4, ARID1A, KARS1, EP400, DDX17, CCDC97, AGO1, H2AJ, PHLPP1, PSMA3, PSMD4, HSP90B1, HNRNPAB, SNRNP40, HSPA5, PDLIM5, HTATSF1, HNRNPUL1, PSMA2, XRCC6, RPL34, YWHAG, RPS6, RPL11, MCRIP1, HDAC7, UBR4, PCBP3, RPL36AL, COLGALT1, EIF6, PLOD1, MTMR4, FXR1, RPS2, CPSF6, RCN3, MYL9, RPS14, MYO9A, SAP30BP, DDX3X, P4HA1, RPL18, AGO2, DHX15, UBXN1, RPL7, DNAJA1, YAP1, CCT6A, LANCL1, RPS16, CHLSN, HNRNPA2B1, SNRNP70, COL8A1, CALM1, SEC24C, LGALS3BP, RRBP1, KNSTRN, COL1A1, MAP1B, PPP1CB, TPR, ARHGDIA, COPA, LTBP1, NUFIP2, CDV3, PRKCSH, HSPA2, KHSRP, RPL35, SNRPB2, RAMAC, RTN4, STRAP, IGF2BP3, HSPH1, SRSF1, ILF3, RTRAF, DCAF7, CAPN1, NAP1L1, GBE1, TIA1, IGF2BP2, BUB3, PLEKHA4, FLNA, PLEC, FIP1L1, DDX6, PPP1R18, ALDOA, HSPA4, RP9, DBNL, CCT8, EIF3CL, VCP, EEA1, RPS26, PLIN3, GTF2I, MAP1A, PPIA, CCDC86, CKAP4, SEC23IP, LIN7C, UBXN7, TNRC6B, MYL12B, RUVBL2, H1-0, HDAC5, EPRS1, MX2, LAMC1, MYO5A, GLUD1, SMARCD3, PPP1R12C, CHTOP, SNRPA, UBAP2L, SLC25A3, TMPO, SNRPC, PHF5A, ARCN1, RPL26, MYH9, LARP1, BCL7C, SETD2, EEF1B2, MED25, PKM

Column: pnas.2108173119.sd01.xlsx-Dataset_S1A-Gene_Symbol
Genes (150): HOXA13, IRF2, PLIN2, RNLS, PCDHGB2, ELN, PRR11, SP110, PLAU, LOX, STOM, SUGP2, DCBLD2, LRP11, SIDT2, PANX1, CCN2, DCHS1, RPS6KA4, SHOX, PLA2R1, GRAMD2B, ITGA10, PRKACA, ARL2BP, PSD3, MACF1, RNF115, TGOLN2, EPHB4, MYO10, MYPN, COL3A1, NOTCH2, SLFN11, GPR176, PDCD1LG2, CHST3, SCARA3, EPHB3, CDC42EP3, PDGFRB, PRKAR1A, CD99L2, GNB1, NEIL2, SFRP1, WFDC1, WDR76, IGFBP4, ALCAM, DIXDC1, ADAMTS1, SLC44A1, TMEM181, TMEM119, COL1A2, C5orf24, CHST7, DENND2B, C5orf15, ZNF358, PRKACB, CD59, SYDE1, GLIPR1, PITPNM1, CD276, JAM3, FTL, COL5A1, DCAF16, ADD3, ARMC9, PHLDA1, SEC14L1, LMAN2L, PLXNA1, CTSO, ZZZ3, DIP2C, SDC1, CDKN1A, XIAP, DUSP1, TCF3, SDC4, RNF13, CDK4, FZD6, FZD2, CDH13, LOXL1, CEBPD, STC1, MMP14, TM7SF3, AATF, MDFIC, OSMR, TNS2, ZBED6, CEMIP, ACP3, RAPGEF6, FSTL1, EREG, JAK1, PTPRM, VASN, DNAJC25, PCDH18, FTH1, ID1, COL1A1, FBXO7, PCDHGC5, CDK2, MMP3, PRNP, TWSG1, GAL, DIMT1, SLFN5, RGS3, LAYN, SP100, TTYH3, SIVA1, AFAP1L1, TRIM41, KIF20A, CLMP, JCAD, SEMA3C, CD248, ERBB2, THY1, PLXNB1, OAF, PRRX2, PIMREG, POFUT4, FILIP1L, TGFBR2, SLC16A7, MAP1A, TMEM63A, PRXL2C, C1S

Column: pnas.2108173119.sd01.xlsx-Dataset_S1B-Unnamed_1
Genes (94): C1S, LMAN2L, COL1A1, TM7SF3, PCDHGB2, ITGA10, FSTL1, SFRP1, VASN, TGFBR2, DCBLD2, CD248, ERBB2, JAK1, COL3A1, GAL, PCDHGC5, CD99L2, CDH13, PDCD1LG2, STC1, ALCAM, CD59, LOX, MYO10, TMEM119, OAF, MACF1, THY1, PDGFRB, GNAZ, CDK4, PRNP, PLXNA1, SDC4, DCHS1, PRKACB, SIDT2, COL5A1, GLIPR1, EPHB4, CLMP, TNS2, SEMA3C, RAPGEF6, ACP3, PLXNB1, XIAP, TCF3, PLAU, EREG, TWSG1, ADD3, MMP14, C5orf15, PTPRM, TGOLN2, LOXL1, CCN2, NOTCH2, CDK2, MMP3, ELN, SDC1, WFDC1, FZD6, PRKACA, SLC44A1, ADAMTS1, CDKN1A, LAYN, GPR176, CEMIP, COL1A2, GNB1, IGFBP4, PLA2R1, AFAP1L1, CD276, PANX1, PCDH18, RNLS, SLC16A7, LRP11, CDC42EP3, FZD2, OSMR, EPHB3, JAM3, MYPN, RGS3, TTYH3, PLIN2, CTSO

Column: pnas.2108173119.sd01.xlsx-Dataset_S1C-Gene_Symbol
Genes (86): FAM117B, CGAS, MEX3C, CCDC126, CD55, NRF1, MORC4, CPEB3, NBEA, FOSL2, VTI1A, PLK2, ULBP1, ARID3B, ARHGEF16, SPINT1, ZBTB10, PLP2, EPHA4, CCDC77, CRTAC1, TSPYL1, FAM169A, ATF3, GSKIP, PRKAA2, SEMA4D, RASSF3, GRPEL2, MLF1, GPSM2, RAB34, FAM8A1, THEM6, MATN3, UBE2O, DOCK9, GCA, FKBP4, PCTP, KLHL24, CENPL, BAIAP2L1, F11R, ERG, ZBTB14, CGN, ANXA3, PARD6B, MTF2, SUGCT, PLS1, CCDC117, FLI1, TPD52L1, HDAC5, MAMLD1, SLC1A4, EMC6, DUSP14, EXT1, GKAP1, ARG2, BCL6, HAUS4, BAHD1, CREM, SOX9, ABCB1, NUP210, ST6GAL1, FAM241B, AIF1L, SHTN1, CPM, ZNF646, S1PR1, FN3K, SLC67A2, CTH, PRICKLE1, SLC27A6, CLIC6, NDRG2, PNMA2, ADM

Column: pnas.2108173119.sd02.xlsx-Dataset_S2-Gene_Symbol
Genes (252): EVI5L, HLA-A, B3GNT5, PLXNB2, PLCL2, LRP1, GPX8, PLXNA2, NECTIN2, CBX2, PCNX3, RYBP, CARD6, NCR3LG1, B2M, SIPA1L1, SALL2, PHLDA1, GNA11, JOSD1, ABAT, PHETA2, MAGI3, CYTH2, IGSF8, ALG5, PLXNA1, ITGA6, APOH, ITPR1, DPYD, PAPOLA, OXTR, MGAT1, LRRC8E, GSTM3, SYNGAP1, MEX3A, PTPRM, PHTF2, ADGRE2, NUDT8, GET3, ZMYM1, SDC1, SOCS5, PIGX, MMP14, ERBIN, HABP2, DIAPH3, RBM23, SBF1, HERC5, HLA-C, STARD3, LRRC7, GAS2L1, ANLN, CCDC150, TNFRSF10D, SAMD4A, CWF19L2, ZBTB3, ARMC9, CORO6, BTN2A1, VPS9D1, CA2, EPHA2, EGFR, GOLT1B, PCDHGB5, HLTF, ZRANB1, DUSP11, ZNF304, TNFRSF1A, PANX1, MICA, CHDH, TPX2, MINK1, AGRN, LMAN2L, HEG1, SHOC2, CENPF, PLXNB1, C6orf89, FIGNL1, B4GAT1, TARS3, PTPRJ, APOB, MYH3, TP53BP1, RELT, CHMP3, POLR2L, AHI1, PCGF3, DLGAP5, MLKL, B3GALT6, EVC2, RASSF2, RNF5, NDUFS5, FDFT1, NICOL1, LYPD6, ASRGL1, CD99, SOX11, CLCN2, FARP1, CABLES2, S1PR2, HLA-B, LIPG, RNF145, SLC60A2, SDK1, STRADA, DHCR24, RARA, GOLM1, THBD, SQLE, ITPR3, FAM177A1, ATP13A1, TMEM87B, POMK, SIGIRR, CD99L2, TRIT1, OVCA2, CCDC92, FNTB, SEMG2, VTN, ZFYVE21, CDH3, BCL2L11, ALCAM, MISP3, SLC43A2, MEGF6, RAP2B, STARD4, CD40, TSPAN2, MYL6, ARSL, POLL, FGB, B4GALT7, JAM3, PODXL, TF, CHST12, TFDP2, NDUFA5, CYB5R1, RNF139, CDC37, SPAG5, MPZL1, SAMD8, MSH3, TNFRSF12A, ACTBL2, SCARA3, DCBLD2, PLXNA3, MIS18A, SPOCK1, ECE1, SMURF1, IGLL5, CLTB, LIMCH1, ACVR1, SNX16, ZSWIM9, CXCL12, STK26, IFT25, HID1, MAP4K4, PTPN11, IL6ST, ATP12A, CD276, HOXA7, F3, HSPA6, IGFBP2, TBC1D8, EPCAM, HSPA1B, MIF, DPYSL5, TMEM106A, SEZ6L2, FCGRT, ALS2, APLP2, APOE, WDR7, F13A1, ITGA4, LAPTM4A, ADH4, CHPF, BUB1, VLDLR, SHISA5, ERICH3, FAM171A2, SLFN11, NUP210, TNFRSF10A, IFNGR1, MFAP2, TOX2, ITGB4, TMEM205, DNAH17, ARL10, SPATA20, TBC1D20, TJP1, EFNB1, TP53INP2, OBI1, TSPAN13, RABGAP1, ITGA2, RABGAP1L, ARID4B, VAMP5, LNPEP, FAM174A, DMXL1, CXADR, PHF1, IL13RA1, SCRIB, DNAJC25
